Paper: PMC9531463
Source: Rummagene, which extracts columns of genes from supplementary tables. Genes are given as human symbols even where the study used another organism, and not in the table's order.

Column: 12943_2022_1658_MOESM3_ESM.txt--gene
Caption: database (Version 79, https://reactome.org/) and HUGO gene nomenclature committee database (https://www.genenames.org/), respectively (supplementary file S**1**)  Additional file 3. The list of ECM and collagen genes
Genes (301): MMP9, DDR2, ITGA6, LTBP3, CTSK, PXDN, MMP8, ICAM2, FBLN5, KLK2, COL19A1, FBN2, PHYKPL, PLOD3, COL8A2, KDR, ADAMTS1, GDF5, HAPLN1, PRSS2, TGFB2, LAMB2, FGA, PCOLCE2, TMPRSS6, HTRA1, COL6A2, COL9A3, CAPN3, P4HA3, SDC1, ADAM9, MMP10, MMP3, ADAM10, PPIB, COL10A1, PCOLCE, PECAM1, COL9A2, FBN1, MUSK, MFAP3, MFAP2, ADAMTS3, TNN, CAPN13, ACTN1, CAPN6, CAPN8, LOX, LAMA2, ITGA3, EMILIN2, IBSP, COL23A1, CTRB2, P4HA1, PSEN1, CAPN12, DDR1, CTSD, ICAM3, LOXL4, COL4A6, TNC, COL20A1, ITGB6, FBLN2, CTSS, ITGB4, MMP13, CD44, P3H3, CASP3, COL27A1, TTR, ITGAE, ITGAL, A2M, ADAMTS5, PDGFB, EFEMP1, CAPN1, CAPN5, COL5A2, FBLN1, CAPNS1, CEACAM1, MMP25, THBS1, LAMA1, COL1A2, LOXL2, CEACAM6, NCAN, LTBP2, TNXB, JAM2, CAPN2, CTSV, SERPINE1, MMP24, COL3A1, ITGB8, ITGA8, PLG, CAPN9, PDGFA, DCN, ADAM8, BSG, CD151, COL4A5, LTBP4, COLGALT1, SERPINH1, ITGAD, COL28A1, TGFB1, FBN3, PRSS1, BMP4, LRP4, MMP11, COL24A1, TLL1, PRKCA, LAMB1, CD47, CRTAP, CTSL, TGFB3, FGG, CAPN11, HSPG2, FGF2, SCUBE3, LAMC2, COL2A1, LAMA4, ADAM19, APP, COL6A3, SPARC, VTN, ADAM15, COL11A1, SPOCK3, COL8A1, LAMC3, JAM3, KLK7, ITGA5, LAMA5, COL17A1, COL22A1, SDC3, COL5A3, ICAM5, DMD, COL4A3, NRXN1, MADCAM1, COL26A1, ITGA10, FN1, ITGA9, COL21A1, MMP2, LAMA3, CASK, MMP19, F11R, PLEC, TIMP2, ITGB2, BGN, COL4A1, ITGA4, PLOD2, LOXL1, BCAN, NID1, SH3PXD2A, COL4A4, COL7A1, CAPN15, COL13A1, MMP12, ITGB5, TLL2, MMP20, ITGA1, CAPNS2, EFEMP2, ITGAV, ITGB3, NCSTN, EMILIN3, ADAMTS14, ASPN, SPP1, VCAN, ITGA2, CTRB1, PLOD1, P4HA2, CEACAM8, FURIN, LUM, ITGAM, PTPRS, ADAMTS16, MFAP5, MMP15, DAG1, CDH1, ITGB7, MMP1, DST, DMP1, BMP10, BMP2, COL12A1, AGRN, ITGAX, MATN4, CAPN7, COL5A1, NID2, TNR, SDC2, BMP7, COL9A1, NTN4, COL14A1, ICAM4, ELN, DSPP, VCAM1, ITGA2B, COMP, ELANE, COL6A5, CMA1, EMILIN1, TRAPPC4, LAMB3, ACAN, MATN3, COL16A1, P3H1, COL6A6, COL15A1, ADAMTS8, COL25A1, CAPN10, COL6A1, ADAM17, KLKB1, ADAMTS18, VWF, COLGALT2, LAMC1, MMP17, BMP1, ITGA7, ADAMTS9, LOXL3, TPSAB1, CAST, MMP16, CTSG, CAPN14, OPTC, SCUBE1, MMP7, P3H2, MMP14, FMOD, ICAM1, MFAP4, ADAMTS4, LTBP1, MATN1, ADAMTS2, ADAM12, COL4A2, FGB, CTSB, TIMP1, COL11A2, COL1A1, P4HB, MFAP1, COL18A1, NCAM1, SDC4, ITGB1, ITGA11

Column: 12943_2022_Article_1658.nxml--Gene_ID
Caption: the housekeeping gene. The primers used for the different genes are listed in Table **1**  Primers for the different genesβ-ACTINCREB3L1COL1A1COL3A1COL4A1COL5A1COL6A1P4HA1INH1LEPRE1
Genes (8): P3H1, COL4A1, COL1A1, COL5A1, COL6A1, COL3A1, CREB3L1, P4HA1
